Paper: PMC10700338
Gene lists read by software from the paper's tables and supplementary files (Rummagene). Names were converted to human gene symbols, whatever the organism studied; row order is not kept.

Column: 41467_2023_43776_MOESM4_ESM.txt--Gene
Caption: Within the **1**  Supplementary Data 1
Genes (640): SERPINA7 SYN1 UTP14A AVPR2 CLDN2 FAM133A UBE2A VSIG4 SLC25A14 PGAM4 H2BW1 GLOD5 ARHGEF9 IL13RA1 RPS4X MAGEB4 TCEAL8 PJA1 CT45A7 MAP7D2 AGTR2 PDHA1 TASL SLC25A43 OTC PPEF1 ARMCX1 CNGA2 ARHGAP4 LUZP4 SMIM10 ATP2B3 MSL3 SYP SLC9A7 CFAP47 CDX4 PAK3 ZNF280C CLCN4 NEXMIF ZNF75D RTL9 RTL8B DMD SHROOM4 DCAF8L2 SHROOM2 FMR1 HDAC8 PLXNB3 MTCP1 EDA MBNL3 PCDH11X MCF2 KDM6A TMEM185A HCFC1 PBDC1 TMSB4X OFD1 CLCN5 EFHC2 GDPD2 EDA2R SPIN2A NAA10 YY2 CDKL5 NDP MED12 ARR3 ADGRG2 PIM2 RPA4 AR TAF9B MAGEC2 RRAGB ELF4 WNK3 RP2 DRP2 RADX PRR32 TRAPPC2 TAF7L USP11 MAGEB6 WDR44 CAPN6 TIMM17B LANCL3 GAGE2A MAGEA10 TMEM255A MAGEA12 SOX3 SCML2 DGKK SMIM9 IGSF1 ATP1B4 GLUD2 MAGEA11 SCML1 GCNA ATXN3L NAP1L2 CETN2 CTAG2 ZDHHC15 OPN1LW EOLA1 ITGB1BP2 CD99L2 ZNF449 SRPK3 TMSB15A LAGE3 TEX11 IL2RG WDR13 TEX13A PGRMC1 SPANXN3 TIMM8A SMARCA1 NSDHL FAM9A NDUFB11 GRIPAP1 PDZD4 TBL1X USP27X FUNDC2 UPF3B HDX OR13H1 FOXR2 DUSP21 UBQLN2 WDR45 ARL13A DNAAF6 SASH3 TLR7 MAGEE1 PRRG1 GK NUDT11 PQBP1 SSR4 TKTL1 DYNLT3 VSIG1 WAS PLAC1 UXT ZNF81 ITIH6 RLIM SLC38A5 ZNF185 ZDHHC9 BEX1 ARMCX4 PAGE5 MORF4L2 FRMD7 FGF13 NYX AWAT2 PCSK1N MXRA5 GPKOW LDOC1 BEX2 ADGRG4 KLHL13 NKRF ZC4H2 GSPT2 IKBKG PRPS2 GATA1 ZNF674 CT83 BEX5 IL1RAPL1 SYTL5 NKAP PSMD10 CFP MAGEB16 XG PABIR3 GJB1 SLC10A3 CUL4B CLIC2 LONRF3 KCNE5 NR0B1 GDI1 ALG13 ARMCX6 CT47B1 SYTL4 ACSL4 FRMPD4 MAGED1 TGIF2LX PHF6 SLC6A8 FAM3A PTCHD1 MAGED2 HUWE1 CXorf38 PABPC5 SH2D1A ARAF HCCS GLA NUP62CL CBLL2 RNF128 CSAG1 CNKSR2 DKC1 HEPH MBTPS2 ARMCX2 TMEM35A ERCC6L SH3BGRL RTL5 GEMIN8 DLG3 TMEM31 RPL10 G6PD MID1IP1 PCDH19 XPNPEP2 LRCH2 CCDC22 PLP2 NDUFA1 MAMLD1 SUV39H1 TCEAL9 BCOR EGFL6 CSTF2 MAGEC1 KDM5C SLC16A2 FLNA RTL4 RPS6KA6 RAB9B TLR8 RAB40A BCLAF3 GAB3 PDZD11 ASB12 ATG4A USP51 PNMA3 HDAC6 CT55 UPRT TBX22 PNCK TSR2 GPRASP1 HSD17B10 NAP1L3 PRAF2 FGD1 MAOA SNX12 PAGE2B AKAP4 ATRX PABIR2 MSN IL1RAPL2 DUSP9 SRPX ELK1 ZFP92 ZNF182 SSX7 INTS6L DNASE1L1 CCDC160 BGN RIPPLY1 VMA21 RBM3 XAGE3 TRPC5 MAGEB5 SPIN2B CENPI DDX3X FAM120C ATP6AP2 GABRA3 MAGEA4 DCX MAGEA6 ZXDA SH3KBP1 CYBB HS6ST2 BRWD3 USP26 ABCB7 CHIC1 XAGE2 CCDC120 GPR34 RS1 POU3F4 SPIN4 MAGEC3 F8 MMGT1 ZXDB ANOS1 SMC1A RTL3 TFE3 MID1 TEX13B ARHGAP36 ZCCHC18 TMEM164 RPL36A-HNRNPH2 DOCK11 GPR174 DDX53 TRMT2B PAGE2 FTHL17 HMGN5 RAP2C PHF8 FGF16 GPM6B SMPX SLC9A6 SATL1 TRPC5OS TCEAL3 MAGEA8 ARHGAP6 CMC4 OTUD5 BMP15 IDS TCP11X2 AMOT TMEM47 EIF1AX GLRA2 RIBC1 H2BW2 NLGN3 GPRASP3 ZCCHC12 SPIN3 TNMD ARSL EBP ACTRT1 MORC4 DACH2 CSAG3 EMD XAGE5 AMER1 MAGEE2 TREX2 SLC25A5 ESX1 RPGR APEX2 SLC7A3 RTL8C MAOB ZNF41 BEX4 IRS4 FAM9B MAGEA1 SAGE1 FOXO4 ZNF630 FAM9C TFDP3 LHFPL1 VBP1 RAB33A TRO GYG2 SSX5 AFF2 PORCN SSX3 GAGE1 TSPYL2 PLXNA3 PAGE1 NHSL2 TENM1 CXorf66 SLC35A2 GUCY2F PNMA5 IQSEC2 RAB9A DCAF12L2 NOX1 ZBTB33 PAGE4 FMR1NB PASD1 NUDT10 GPR119 RBMX2 GABRQ CPXCR1 XK RPL36A P2RY4 BEX3 AIFM1 OGT WWC3 RTL8A LPAR4 CITED1 DIPK2B MTM1 MAP3K15 RAB40AL SLC25A53 CYLC1 DCAF8L1 TSPAN7 KRABD4 TSPAN6 TMLHE TENT5D RPS6KA3 UBL4A CXorf65 RAB39B GABRE P2RY10 GAGE10 MAGEH1 CASK FAAH2 PRICKLE3 ERAS AMMECR1 MAP7D3 MTMR8 NRK JADE3 EFNB1 CT45A10 FOXP3 CHRDL1 SRPX2 TCEAL7 MAGIX BCORL1 MAGEB3 APLN COL4A6 EOLA2 TAB3 TCEAL1 TCEAL6 PRRG3 ZNF711 PHKA2 GPC4 RENBP CXCR3 SLITRK4 OTUD6A FRMPD3 ZCCHC13 SEPTIN6 OCRL CDK16 HAUS7 CYSLTR1 NHS LAS1L SMS AWAT1 STK26 ARMCX5 VCF2 ITM2A FATE1 NALF2 GPR82 IRAK1 CHM BTK POF1B BEND2 KIAA1210 GPR173 MAGEB10 EZHIP KCND1 PAGE3 ARSH MCTS1 PHEX HMGB3 FHL1 RAI2 ZMAT1 DIAPH2 MECP2 CHST7 SSX1 AMELX PRPS1 TCEAL4 H2AP KIF4A SOWAHD TSC22D3 ZNF157 RHOXF1 GPC3 RBM41 MED14 GAGE12J MPC1L ZNF275 RBM10 PRKX APOOL STEEP1 MID2 ATP7A KLHL34 AKAP14 RAB41 UBA1 TBC1D8B NXT2 NXF3 ATP6AP1 PLS3 XKRX SPANXN5 NONO PPP1R3F MAGEB1 OPHN1 FAM47B FAM199X GPR50 ENOX2 KLF8 PGK1 MPP1 CCNB3 MOSPD1 PIN4 COL4A5 C1GALT1C1 RGN TCEAL2 DCAF12L1 HNRNPH2 TCEANC MAGEB2 FAM50A DGAT2L6 MAGEA3 SPANXN4 BRCC3 CACNA1F ARMCX3 LAMP2 FAM47C TMEM187 GPR143 PWWP3B ATP11C FUNDC1 ALAS2 YIPF6 ABCD1 TIMP1 ZMYM3 PLP1 TCEAL5 MTMR1 IGBP1 ARSD GNL3L KLHL4 TBC1D25 PHKA1 STARD8 PFKFB1 USP9X IDH3G SLC6A14 FTSJ1 L1CAM CLDN34 MAGT1 RNF113A F9 ZC3H12B TAF1 MAGEB18 ARSF BCAP31 COX7B
